Gene lists read by software from the paper's tables and supplementary files (Rummagene). Names were converted to human gene symbols, whatever the organism studied; row order is not kept.

Genes (32): ATR, ATRIP, ATXN3, BRIP1, BTRC, CHEK1, CLSPN, CUL1, CUL4A, DDB1, DNA2, DTL, ETAA1, FANCM, HUS1, INCENP, MRE11, NBN, NEK8, PARP1, PRPF19, RAD1, RAD50, RAD9A, RHNO1, SKP1, TIMELESS, TIPIN, TOPBP1, UBR1, WDHD1, WRN
Column: JCB_201902085_TableS1.xlsx-Related_to_Fig_3_A-Gene_Symbol
Caption: Table S1 (Excel)

Paper: PMC6719454
